Paper: PMC4895102
Source: Rummagene, which extracts columns of genes from supplementary tables. Genes are given as human symbols even where the study used another organism, and not in the table's order.

Column: mBio.00314-16.nxml--Gene_category
Caption: the 10 genes showing the most significant up- or downregulation (fold change) in expression (**Table 1**)  The genes that were most up- or downregulated at the intersection of the time points of the acute phase of LGTV infectionaGene75.32GAS5IFIT1KRTAP19-1RPL9CCNB1PIP1RMRPLGI1RPL26RPL3916.64C22orf46DNAJC22CYP1B1CRIPAKDOK3SHISA2TRIM66TRIM56MAP1A
Genes (16): RSL24D1, RPS17, HLA-DOA, MAGEA3, RPL9, RPL34, CYP1B1, OAS3, FZD10, NUPR1, NES, RPL36A, RPL22L1, RPS29, RPS3A, SHISA2

Column: mBio.00314-16.nxml--Unnamed_2
Genes (15): NES, LGI1, OSTN, FOXD4, OAS3, OSMR, ASS1, LGR5, CHAC1, IFIT1, CTH, CYP1B1, RPS17, SHISA2, SPEN

Column: mBio.00314-16.nxml--Unnamed_4
Genes (13): DOK3, OSTN, TRIM66, CTH, KRTAP19-1, RPL9, FZD10, LGI1, PCDH7, ASS1, RSL24D1, MAP1A, SHISA2

Column: mBio.00314-16.nxml--Unnamed_6
Genes (13): TRIM56, RPL9, MAP1A, KRTAP19-1, LGI1, SHISA2, CYP1B1, TRIM66, RPL26, IFIT1, DNAJC22, DOK3, RPL39
